Paper: PMC9729116 (part 1 of 4)
Gene lists read by software from the paper's tables and supplementary files (Rummagene). Names were converted to human gene symbols, whatever the organism studied; row order is not kept.

Column: 41588_2022_Article_1236.pdf-3-PDGFRA
Genes (6): GNAQ, PPM1D, BRAF, ASXL1, ACVR1, PIK3CA

Column: 41588_2022_1236_MOESM3_ESM.xlsx-table_S2a-Table_S2a_Top_50_metaprogram_genes
Caption: mutation, spanning pontine (n = 27), thalamic (n = 20), lower brainstem (n = **1**)  Supplementary Tables 1–7
Genes (50): PCLAF, PBK, LIG1, H4C3, MCM3, RAD51, MAD2L1, PKMYT1, HMGB2, UBE2T, TMSB15A, MCM5, MCM4, DTL, GMNN, SMC4, NUSAP1, CHEK1, GGH, CDC45, CENPM, ZWINT, RRM1, MCM7, EXO1, H2AZ1, CENPH, TK1, RAD51AP1, PCNA, DSN1, FEN1, RNASEH2A, DHFR, MCM2, HELLS, CCNE2, CDK1, FANCI, ESCO2, CDCA7, CENPU, TOP2A, DUT, KNTC1, RRM2, CENPK, CDCA5, FANCD2, TYMS

Column: 41588_2022_1236_MOESM3_ESM.xlsx-table_S2a-Unnamed_1
Caption: mutation, spanning pontine (n = 27), thalamic (n = 20), lower brainstem (n = **1**)  Supplementary Tables 1–7
Genes (50): BUB1B, MKI67, TROAP, NCAPG, SMC4, MELK, PIMREG, GMNN, RRM2, CKS2, SPAG5, SGO1, BIRC5, PBK, PCNA, BUB1, TUBA1B, MAD2L1, CENPU, CKS1B, PCLAF, CENPF, KIF22, TPX2, UBE2T, CDKN3, NDC80, CCNA2, HMGB2, NUF2, NUSAP1, AURKB, PTTG1, FANCI, CDC20, CCNB1, H2AZ1, KIF23, CCNB2, TOP2A, ZWINT, PRC1, ECT2, UBE2C, RACGAP1, KNSTRN, KPNA2, TACC3, CDK1, TYMS

Column: 41588_2022_1236_MOESM3_ESM.xlsx-table_S2a-Unnamed_2
Caption: mutation, spanning pontine (n = 27), thalamic (n = 20), lower brainstem (n = **1**)  Supplementary Tables 1–7
Genes (49): PBXIP1, AQP4, PLTP, PON2, S1PR1, RASSF4, GFAP, AGT, LAMB2, PMP22, IFI6, CD99, S100A10, GJA1, TNC, APOE, SLC1A3, PFKFB3, HEPN1, SPARC, PRCP, VIM, GLUD1, EZR, CRYAB, CCDC80, ATP1A2, EFEMP1, NTRK2, HEY1, ID3, C4A, CLU, MLC1, ID4, GADD45B, C4B, HOPX, CDC42EP4, ZFP36, F3, GRAMD2B, ATP1B2, MT2A, EDNRB, CD44, ALDOC, SPARCL1, CST3

Column: 41588_2022_1236_MOESM3_ESM.xlsx-table_S2a-Unnamed_3
Caption: mutation, spanning pontine (n = 27), thalamic (n = 20), lower brainstem (n = **1**)  Supplementary Tables 1–7
Genes (49): TNFRSF12A, A2M, S100A6, SPP1, ARL4C, EMP1, MYL12B, TMSB10, OCIAD2, S100A11, TIMP1, IL13RA2, RGS17, LTO1, MYL12A, TXNDC17, GAP43, MTMR11, PGK1, MT2A, S100A10, SQSTM1, ANXA2, SPARCL1, SCG2, SLC2A3, CAV1, AGT, LGALS1, VIM, ANXA5, EMP3, BCAT1, CD63, TAGLN2, IGFBP3, CLU, TNC, MRPS6, LMNA, ADM, VMP1, DDIT3, ENO2, PAM, CDKN1A, S100A16, CD59, EIF5

Column: 41588_2022_1236_MOESM3_ESM.xlsx-table_S2a-Unnamed_4
Caption: mutation, spanning pontine (n = 27), thalamic (n = 20), lower brainstem (n = **1**)  Supplementary Tables 1–7
Genes (45): ETV1, EIF3M, RPL11, RPS23, RPL36A, PCP4, RPL29, RPL6, RPL36, RPL38, EEF1B2, RPL12, RPL32, RPL27A, RPL26, RPL4, RPLP2, RPS29, RPS12, RPS3, RPS27, NR4A1, RPL17, RPS8, RPL34, CRABP1, RPS17, RPS14, POLR1D, BTG2, RPS21, PRAME, RPL10A, RPS25, RPS13, RPL35, RPS4Y1, RPS6, RPL22L1, RPL39, RPL27, RPL31, RPS18, RPL23, RPS5

Column: 41588_2022_1236_MOESM3_ESM.xlsx-table_S2a-Unnamed_5
Caption: mutation, spanning pontine (n = 27), thalamic (n = 20), lower brainstem (n = **1**)  Supplementary Tables 1–7
Genes (43): MYO10, BAZ2B, ID2, JUNB, ARC, MEST, EGR2, NFKBIZ, PRCP, ZFP36L1, IRF1, OLIG1, IQCN, GADD45B, BTG2, PAX3, FOS, L3HYPDH, DLL1, RGS2, MATN2, HSPA1A, DUSP10, JUN, ZFP36, CCN1, DUSP1, KLF6, RFX4, SRSF7, FOSB, EGR1, PPP1R15A, ATF3, EGFR, DNAJB14, IER2, MEIS1, HERPUD1, GFPT2, DNAJB1, CREB5, IFI16

Column: 41588_2022_1236_MOESM3_ESM.xlsx-table_S2a-Unnamed_6
Caption: mutation, spanning pontine (n = 27), thalamic (n = 20), lower brainstem (n = **1**)  Supplementary Tables 1–7
Genes (47): ACAN, BCAS1, TMTC4, NFASC, TMEM63A, CLDN11, FDFT1, TF, PTGDS, ARHGAP5, GPR17, FRMD4B, TNS2, CNP, SGK1, WASF1, EVI2A, DBNDD2, FAM13C, MYRF, EPB41L2, SEMA5B, UGT8, MBP, PLP1, FYN, TUBB4A, RGR, BMPER, APLP1, LGALS3BP, ELOVL1, CDK18, SIRT2, GNAI1, MOG, GSN, MPZL1, FGF12, SEMA4D, MAP4K5, MAG, PLPPR1, TNFRSF21, IGSF11, RASGEF1B, ZNF488

Column: 41588_2022_1236_MOESM3_ESM.xlsx-table_S2a-Unnamed_7
Caption: mutation, spanning pontine (n = 27), thalamic (n = 20), lower brainstem (n = **1**)  Supplementary Tables 1–7
Genes (45): APOD, PDE4B, GPR17, KLRC2, COL9A1, GRB14, SAT1, NEU4, EPN2, NKAIN4, MT3, LHFPL3, CD9, CST3, MPZL1, CHAD, HSPA1B, PLLP, IFI6, PDGFRA, RNF144A, HSPA1A, MGLL, DUSP6, TSPAN7, OMG, RAMP1, ACSF2, NSG2, PLPP3, CD82, TRIO, PLEKHB1, CHIC2, ITM2A, OLIG1, GPRC5B, CA10, TM4SF1, PLPPR1, S100B, ETV5, FABP7, ABHD2, TRIB2

Column: 41588_2022_1236_MOESM3_ESM.xlsx-table_S2b-Unnamed_6
Caption: mutation, spanning pontine (n = 27), thalamic (n = 20), lower brainstem (n = **1**)  Supplementary Tables 1–7
Genes (1816): EEF1B2, TMSB4X, ZWILCH, CLIC1, OPA1, S100A10, PLXNB1, ATCAY, HLA-E, CNIH3, MEGF10, SLC35G2, SULF2, DPH1, TOB2, ESF1, ADAMTS9, SOX10, MNS1, KIF20A, CDC50A, SHCBP1, HAUS7, ZNF426, PLCXD1, PSAT1, LTBR, SFXN5, EMP3, ENO2, HECW1, LRRN3, SSBP2, SGO2, CDC45, H1-4, EEIG1, TSPAN7, PLPP3, CTSC, MSH2, METTL23, SIRT2, HMGN5, NDE1, NR2C2AP, PSMB8, EXPH5, SGTA, NOTCH2, CDH13, DENND6B, PLEC, TENM2, POLD1, JADE1, INTU, APLP1, TONSL, RPL24, GUCY1B1, TAF9, PLEKHA1, NRXN1, PACS2, PYGL, LRP10, RND1, PRDX4, SLC44A1, FYN, TNK2, HAP1, CETN2, HNRNPF, PSPH, OMG, ACAN, TPP1, KIFC1, ZNF331, RCC1, CRB1, SPINK9, ID4, HLA-C, SCN1A, KIF4A, SEC61B, TYMS, DUOX1, RGR, CDCA7, JUN, RAP1GAP, EHD3, RASSF1, SEMA6A, GDAP1L1, EEF1A1, TMEFF2, CHRM3, H2AZ1, ZNF726, TRIM37, SORBS2, PHF19, GABRA3, VANGL2, FANCC, BUB1, CKB, SOAT1, AKAP12, LBR, PIF1, OSR1, RIMKLB, SERPINH1, SKP2, COL9A2, NMU, EZR, AGT, XRCC2, CCN1, IL13RA2, ITPRID2, MAGED2, UQCRH, DOCK7, GLIS3, SERPINB6, FADS1, RPS2, CRTC3, ST6GAL2, DBF4, CERS4, CCDC18, MR1, SUV39H2, ZDHHC22, TM7SF3, TMEM255A, MTHFD1, RPS9, HPCAL1, SLC38A2, SCARA3, AIG1, COCH, MEIS2, CSPG5, UGDH, GNB4, WDR76, ZNF730, TK1, PRICKLE2, SMS, PHACTR3, COL20A1, ARHGAP35, RHOB, BZW1, NOMO3, CNIH4, WLS, CKAP5, GINS1, IL17RB, CARHSP1, DCLK2, TCTN2, CACNG4, GADD45GIP1, PRDX1, MTMR11, MPC1, MPZL1, NACA, HAUS6, JKAMP, COL6A2, BLM, PPIF, RPS27A, DAG1, TACC3, GBE1, ARHGAP33, GRIA2, GLIPR1, HOMER1, NAV1, NABP1, RPL37, DSTN, PGRMC1, TSPAN5, ZNF66, ZNF85, PRIM2, NUDT15, PHF12, CAPN2, SLC35F1, TOPBP1, PAQR6, S1PR3, ANKRD12, PLEKHB1, SPARC, HIP1R, GOLM1, NDUFA1, RPL37A, CCNL1, HAT1, GINS2, SPRY2, SESN3, TMTC4, CCDC150, TUBA1B, IFT172, SLITRK2, CD63, RPL7A, TGFB1I1, PAGR1, GADD45B, CDCA5, BARD1, DDIT3, TMED10, NT5E, CDCA2, RPL41, ITGB1, KNTC1, TOP3A, WDR90, POLQ, RPL13A, CALM3, MICAL3, CDCA3, TMEM132A, LIMS2, DGKG, EVI2A, KIAA0513, ZFP36, CNTRL, RNF26, RASGEF1B, SCG2, C1orf21, SALL3, SKA1, NBPF11, H2AZ2, UCP2, CCDC90B, KIF5B, CLSPN, SEZ6L, LRRTM3, POLR3GL, PLEKHH2, ZNF695, OCIAD2, MORC2, FLOT2, ITSN1, CNEP1R1, C3orf70, RBP1, TMEM231, CADM1, MAP1B, ENDOD1, PSENEN, TNS2, KCND3, PABPC1, REV3L, FUT9, PEG10, RPS23, NFASC, TSPO, AKAP19, SDC3, JPT1, NPHP1, SLIT2, TPM4, ADD1, BCO2, KLRC3, RPS3, C18orf54, CTSL, TPCN2, ZKSCAN1, TMBIM1, RPL17, CDC25B, ROBO2, CENPK, ZNF93, GRIA3, RPL8, ABCA2, EIF3M, FAM107A, TPPP3, THOC3, MTSS2, DHCR24, ARHGEF4, RAB30, KLRC2, DPYSL2, LGALS1, GAPDH, ZBTB16, LYPD1, PDLIM7, MAP3K1, CCNF, HADHB, H1-5, GATD1, BEX3, APC, GFRA1, SLC44A2, FREM2, AFF3, CHST9, GNAI1, RAB36, EEPD1, MAP4K5, BBS2, MUC20, CST3, SEMA3E, NQO1, ALDH1L1, TUBB6, ZGRF1, CADM3, CAPRIN2, DSN1, SLC1A1, SAE1, PMP22, PLXNB3, TRAF5, RRM2, FANCD2, PSMA6, HAUS8, TLK1, MYO5A, HMGB1, SERPINE2, FBN3, PARP2, PCNA, FANCA, HID1, TACC2, TMOD1, CCNE2, RPS20, KLF3, ERI2, RMI1, PREX1, NHSL1, RGS17, IQCN, LMNB1, FAXDC2, NEK1, RPS11, TRIM9, ASAH1, ADAM9, CRISPLD1, NAMPT, ARL4C, PIP4K2A, DRAP1, CLIP1, LAMP2, CILK1, ODF2, TUBB, ME1, RHBDD2, RFX2, BIN1, MYL12B, OSMR, PFKFB2, ANKRD28, CHEK2, KAT2B, ZFP36L1, PTPRD, ATP1A2, MFNG, IGFBP2, TAGLN2, GINS3, SEPHS1, RPL4, NUCKS1, APOD, ABCG1, MYRF, LSS, RBBP8, SERPINE1, ATAD5, TMEM108, TNS1, FADS2, PLTP, STRN, ANXA2, LSM5, NADK2, DUSP18, MIS18A, SAT1, TTYH2, RPL30, MGME1, POLA1, ABCC9, ANP32E, CMC1, EGR2, SMC1A, ASIC1, EXTL1, UNK, FBXO5, VAPA, NIPAL3, FAM111A, SNX22, BRCA1, CDC42EP4, CAMK4, TMEM67, ARPC2, PSMC3IP, PAFAH1B3, INSIG2, PCP4, RNF125, LRRC7, SOX4, B3GNT7, CHAF1B, GPRC5B, CIP2A, SCN2A, FAM227A, CDKN1A, LIMS1, IFT22, CFAP54, ZCCHC24, STMN1, HMGB3, BUB3, PRCP, CNTN2, SPATS2L, HMG20B, TPM3, CEP112, FN3KRP, CA12, PGPEP1, PKP4, PLOD2, KNL1, UGT8, SPC25, PTP4A2, ATP13A3, LIN54, RASA4B, CDCA4, CLCN3, DCLK1, HSD17B11, CD82, PJA2, GLTP, CDC26, EGR3, NCAPH, BCAN, CEP85, TXNDC9, SLITRK3, NDUFB1, LSM4, TEX30, KLF6, SKA2, MVB12B, FEN1, RPS16, TSPYL2, PHACTR1, SPP2, ALDOC, FDFT1, DYNLL1, FXYD6, LMO7, ZNF107, ARL8B, RPS6, CDC25C, GLMP, ANXA5, H1-0, SGCD, APP, ATP6V1D, ATP1B1, TMEM116, ITGA3, CEP70, ABHD2, P4HA1, RPL18, SEC23A, POLR1D, PCSK5, RPS25, TANK, SGIP1, BCAS1, BMPER, SNRPG, CPM, TENM4, TRIO, CASK, AUTS2, CNN3, RORB, HSPB8, CENPF, HEY1, CCDC77, NMT1, MCL1, CCDC167, EMC2, KIF21A, DDIT4, FSTL1, GMPS, PXYLP1, SERINC5, HEPACAM, NUF2, PARP15, VCL, RCAN1, ATAD2, PPARD, DOCK10, EIF3H, TPX2, LRRC4C, WSB2, LMTK1, UCHL1, EZH2, ADGRA3, TPM1, MED30, DARS2, TPM2, SEMA5A, CDK1, RPL28, SLC1A3, MTCL2, ANK3, NDRG2, KLRC4-KLRK1, DARS1, GPR17, HSPA1B, CTHRC1, PPP2R5C, TECR, LRRC8A, NCAPG, TMEM205, POLR3H, E2F3, PCLAF, RHEB, PLPP4, NFYB, NKAIN4, CRYBG3, PCMTD2, SLC2A3, SLC48A1, TMEM106C, RTN1, IFI6, POMP, CDC6, RTKN2, CLU, AIMP1, PIAS3, CACYBP, S100A6, RABL2A, SCHIP1, CSRP1, LAMB2, FAHD2B, ZEB2, SHISA9, SH3BP2, MATN2, NEMP1, MEIS1, KIF14, NR4A1, H2BC12, ORC6, FAIM2, ZNF724, SLF1, ABR, ELP4, PIGQ, MRPL17, ASF1B, PDLIM1, RPL10A, AK1, RPL39, BACE1, CHTF18, ANLN, DCLRE1B, ZNF706, TF, CHST11, TENT5A, MT3, NUDT1, SPAG16, RPL12, INCENP, ATP10B, ACYP1, ELAPOR1, SCRG1, ANKFY1, TRPS1, LUZP2, SOX6, LDLRAD4, TOP2A, SACK1D, NDC80, MPHOSPH9, DHFR, VXN, RPL38, HEPN1, RPS8, NCAPH2, KIF18A, GNG12, PDGFA, RPS28, ST6GAL1, RHNO1, PGK1, HYPK, LIG1, FAM111B, TCTN1, SNRPB, FHL1, PTGFRN, NTM, RPL26, DUT, SEMA3A, SQSTM1, BAALC, ZNF488, RPL3, NREP, CFAP74, DNMT1, MZT1, PTPRE, LSAMP, DTYMK, PPP1R16B, POC1A, PRKCZ, ATP1B3, PARPBP, RPS19, MRPS6, FIRRM, GFAP, MGST1, LTBP3, MYL12A, CDC20, SETBP1, CNP, PRSS23, CALM2, ITM2B, ZNF273, BTN3A2, ZFAND6, CTNNA2, LDHA, DUSP10, KIF11, LRP4, ZNF90, BAZ2B, PKM, ILF2, CSRP2, PLPPR1, RPS21, SYNJ2, DDAH2, SSR2, DUSP6, SCD, UBE2C, LRRK2, LAMA1, NEIL3, NUDCD2, PFKP, RFX4, GTSE1, GPR37L1, CDCA8, ADAM15, GRAMD2B, SORBS1, RPL35A, PLP2, DCTN3, ZC3H11D, CACHD1, S100B, DAAM2, HLA-A, SYNCRIP, MGLL, NFKBIA, HSPB1, ZBTB20, COG2, LEPROTL1, HADH, MXD3, FGFR1, USP14, NKAIN3, TNIK, FTL, TFPI, PAX3, GNG4, LRRC75A, HMGN2, RPL27, ARHGAP11B, CMTM5, NTRK3, JAG1, UBR7, RAPGEF1, BRIP1, AEBP1, S100A11, ZNF770, AMER2, SHISA4, NCAPD3, PRKAR1B, STMN4, ZNF595, AP1S2, USP24, MIIP, RAD51, C4orf46, GGCT, ITM2C, GINS4, APOLD1, NFKBIZ, CDK5RAP2, ZNF592, KANK1, PCDH7, RPL7, RECQL, SMU1, RPS14, WSCD1, ELAVL4, PTGDS, RAB5IF, FARP2, RTKN, AHCYL1, G2E3, GMNN, EFEMP2, SCG5, PDCD10, ARHGEF6, MIS18BP1, HERC5, PON2, NSG2, F3, SIVA1, NCKAP5, POLE, ZNF561, SPAG5, ARHGEF17, TRAF4, RPL13, CXXC5, DSCAML1, RPL14, ATP5MK, PPOX, ALDH9A1, MELK, RAN, SUN2, ZNF462, EIF4EBP1, SH3BGRL3, TMEM237, ADAM19, IFI44, KRT10, PCDH15, DDX39A, KIF22, MAGT1, PACC1, CA14, IDH1, KCND2, MAPK8IP1, POU2F1, SLC43A3, AURKA, POR, BTG2, NUP54, HIF1A, PDGFRA, RPS15A, SHTN1, DNAJB1, PDIA6, STIL, CCSER2, RPS10, SGCB, DERA, DDR1, SYPL1, EIF4B, PDZD2, CCNA2, RANGAP1, DDAH1, CENPN, MTHFD2, VASH1, HYDIN, HNRNPA1, CYB5R1, RPL5, NEGR1, CKS1B, NOMO1, PYGB, MKI67, PCGF5, SCLT1, VMP1, NCAPG2, EIF3E, RPL32, NUSAP1, DENND1A, NID1, DALRD3, SPRY4, LMO3, HMGXB4, ZDHHC11B, ATG3, FMNL2, PFKFB3, DNALI1, RAB29, H2AC6, DMD, OLFM2, ASIC4, DRC9, RNF168, PRIM1, DISC1, KIF23, ARHGAP19, PRPS2, YWHAZ, MCM4, RNASEH2B, TICRR, EEF2, GNPTAB, APOE, TCF19, BRCA2, CKLF, CD99, IFT88, TUBG1, KLHL25, POLD3, TTYH1, RTTN, MCM2, PRRT2, GSTK1, ARHGEF26, CHEK1, ESCO2, CAV1, DENND2B, TXN, PXK, IFT122, ARL6IP1, TRIM59, SLC5A3, MAP4K4, RNFT2, FANCI, XYLT1, HNRNPA2B1, ZNF43, SLC1A5, USP54, KCNJ10, CKAP2, PKMYT1, ADCY2, SLC41A2, CENPH, RPS6KL1, SLC8A1, P2RX7, CCDC30, DAD1, SMAD2, RPS27, TUBB4A, ATP6V1B2, CALCRL, LRRCC1, CENPL, SGK1, UBA52, AKR7A2, GOLGA8B, NRIP3, CAV2, RPL23, GRINA, UTP18, MAP3K13, BEST1, ARHGEF12, RPL22, CSNK1D, NEK4, CD44, DLG5, OPCML, GPR137B, COL9A1, FGFR2, HIF3A, STK17B, KIDINS220, NME7, IGFBP3, MEGF11, PLAT, SCPEP1, FRMD4B, FAT1, HIPK2, GALNT2, CD9, SOX11, CCT8, ERF, DCC, NEDD4, CKS2, DBNDD2, ATP2B4, C1orf198, ITGA6, ZNF519, MORF4L2, SGO1, GNG5, RGS16, TRAK2, GABPB1, RPS15, IGSF11, CD81, CHL1, TNFRSF1A, MORN2, DOT1L, DCTPP1, SLC22A23, DLGAP5, PAM, RPL36, CEP57L1, ASRGL1, CA10, MYBL2, PHB2, PTPRT, VIM, SLC6A6, ACADVL, NDRG4, S1PR1, SLC1A2, UPP1, ARHGAP5, TPI1, IGSF8, RPL36AL, ATL2, CFAP68, RGL1, CDK18, RPLP0, PUM3, FOSB, PID1, MAZ, IRF9, TROAP, WEE1, PIMREG, RACGAP1, CALM1, ZHX2, PAX6, CCDC34, FAABTP, ACTR3, CNTNAP5, SCARB1, EGFR, HSPA1A, ADAMTS4, SOX9, HJURP, ARL2BP, ZFP36L2, COL6A1, ATP1B2, PCDH11X, KLRK1, KPNA2, STMN2, TAOK3, KIF20B, SLBP, FABP7, ACAT2, NBPF10, CDC7, RCHY1, RNF19A, ADCY1, BOC, SKA3, SPTBN1, DLL3, RPL34, SMN2, ACLY, FOSL2, PSAP, PAICS, LSM14A, DYNC2LI1, PLEKHG3, RPLP2, RAB33A, CDKN3, SLC15A2, JAK1, SLC4A4, SOX8, BCAT1, CFAP20, UNG, ACYP2, RBMX, CSPG4, TMSB15A, TIAM2, SLC29A1, TTF2, SYT11, KLHL23, NLGN3, PCNX2, SEC61G, NAV2, TRIP13, C14orf132, MDC1, C2orf69, UGP2, SPC24, RFC2, SMC2, PDE6D, ADAMTS1, EXO1, CDC42, MACROH2A1, CEP192, TMEM126A, TMEM132B, RIT1, PPP2R3B, CHPF, MASTL, GAD1, S100A16, REEP5, RPL21, IL1RAP, LIPA, KIF18B, KIAA0586, HS3ST1, LGALS3BP, SSRP1, HIRIP3, AHI1, GGH, MFGE8, ERBB3, DEPDC1B, PLIN5, STON2, LRRTM2, HLA-B, TSC22D4, PLSCR1, TMEM9, SPP1, PLK1, CSRNP3, MAGOHB, ITGAV, ZWINT, MLF1, SLIT1, CTPS1, SNTG1, PHLDB1, TRAF6, IGFBP5, CERCAM, DLG1, ST3GAL6, GLUD1, PRR11, TNS3, PSMG1, CMC2, SIPA1L1, NFIA, MTCH1, RGMA, RPS6KA3, DTL, FANCG, STX4, CNTROB, LCORL, TCF7L2, ANKRD44, ADGRV1, SEMA6D, WWTR1, TTK, SLC25A6, WASF1, CTNNA1, DEK, MOB3B, CHIC2, RPL18A, ALDOA, BMPR1B, DNAH7, CTNNAL1, NT5DC2, NTRK2, FAM222B, SPDL1, DGCR2, RUNX1, CTDSPL2, ACOT7, OIP5, EXOSC9, MYT1, PYCR2, CEP89, RAB13, TUBB4B, PPIH, NRM, SLC41A1, NCAM2, FEZ1, RFC5, RPS17, DEPDC1, TNFRSF21, PLP1, ANKFN1, MMS22L, BEX1, ACTN1, A2M, DCK, WDR11, HES6, GSN, EGR1, MAFF, MARCKSL1, RGMB, SPATA13, CENPU, TIMP1, DYNC2H1, PCCA, NR2F1, LLGL1, RPL22L1, ABI3BP, TRAF3IP2, GBA1, BPNT2, SPTLC2, KCNA2, UBXN11, THBS3, YEATS4, PBXIP1, OGFRL1, TRIM2, RPS4X, H3C11, SHROOM4, ANOS1, USP1, CEP97, HSPH1, NSMF, MBP, CACNA1A, RPL6, EDIL3, C1GALT1, LAMA4, SC5D, EIF3CL, TIMELESS, DAB2, MYL6, SCN9A, IFI16, ZNF680, NCSTN, RNF144A, HMGCS1, ETS2, G6PD, H2AX, REPS2, PCDHGC3, PCNX4, SORL1, ETV5, LITAF, SULF1, PASK, CENPE, WDR19, KIF15, RFC4, CPE, CNTN1, TBC1D31, HLA-F, EPB41L2, MYO15B, SAPCD2, SMIM19, MXI1, CLGN, PPP1R12B, RPL29, AAGAB, PRRX1, SLAIN1, CCDC157, RFC3, TOM1L2, LRIG1, CAPS, TGIF1, SRP19, FIBIN, CFAP44, CYBRD1, FAM13C, PFN1, AFMID, NDUFS4, ARHGEF7, PCDH9, PDP1, AFAP1L2, CXADR, HDGF, NEK2, TMEM70, LIMCH1, ASPM, ANK2, TMPO, RPS18, HMGB2, CHAF1A, ESPL1, BMPR1A, CRYAB, RNF213, MSMO1, PRUNE2, CSGALNACT1, TNC, SMTN, STK36, POLH, LIMD1, NCAN, UNC80, ACSL6, PLIN3, HIP1, CD38, SMC4, TUBB2A, EFNA1, PTPRZ1, PTTG1, PPFIBP1, KCNIP3, GTF3C5, SYNGR2, RPA1, ASPH, GOLM2, MCM10, NLRP1, SPARCL1, WDR62, TNFRSF12A, OLIG1, COL22A1, ITGB8, DKK3, PPP1R15A, ANKRD54, CCNB1, PFDN4, GALNT10, BTF3, ERO1A, PRC1, DLL1, RAP2A, POLA2, DPYSL5, DAB1, TIMP3, HP1BP3, MRPS18C, RPL31, GPC1, FAT3, PHYKPL, TSPAN15, PTTG1IP, EIF3L, IQGAP3, SLC6A15, RAMP1, MAN2A2, CTNND2, GEN1, PBX1, RPL11, EPHB1, SCARB2, EIF1, TRPM8, RAD51AP1, ANKS1B, ZNF738, LRATD2, LMNA, ADCYAP1R1, SMC3, COL16A1, FANCL, H4C3, ABCA1, ITM2A, RAD21, BBS1, MTSS1, CAMK2G, ATP6V1C1, NDC1, CCDC80, JUNB, LTO1, TMEM130, LHFPL6, SLC3A2, E2F2, KIF1A, OLIG2, MAGEH1, PADI2, RPLP1, CEP135, CDK2, NOL4L, CDC27, IQCK, SLC20A1, NNAT, PHGDH, RPL19, EEF1G, ADD3, MSH5, DNAJC9, TAB2, AXL, PAQR4, TPT1, BRD3OS, RPS12, DIAPH3, HAUS5, BRME1, DCXR, SNX10, CTSB, PCSK2, MOG, NDRG1, RPS5, ID2, ARC, SLC6A1, ARRDC3, LMNB2, TEAD1, MEST, CEP44, NCAPD2, YWHAH, CADM2, FAM241A, ZNF718, MND1, KCNN3, DAPK1, MID1, RASA4, POLE3, RUMY1, RPL36A, EMP2, MRPL39, CD59, CDH2, WASF2, ACOT11, ANGPTL2, ADRA1A, RASSF4, NOP16, CSE1L, ZDHHC9, TRIM69, RAB11A, RBL1, RACK1, KNSTRN, PLCD3, ID1, RFX3, PILRB, CDCA7L, B2M, GTF3C6, NLGN4X, RANBP1, SUSD5, GAP43, EIF5, USP37, ASCL1, ITGA7, RPL15, CDH10, MSH6, UBE2T, MAT2A, LRRC69, SPOCK2, RAD51C, KIF2C, ZYX, ZNF365, TTLL4, CLDN11, KCTD6, CAMSAP2, ANP32B, FKBP9, SLITRK1, RNASEH2A, PBDC1, CCDC40, BTG3, RAD54L, RRM1, ELOVL1, SLC20A2, RPS7, RABL2B, CAMK2D, BMP7, MYLK, RYR3, HSPE1-MOB4, TEX9, ARHGEF39, GOLT1B, CENPW, CLDND1, H2AC25, PSRC1, AMOTL2, RPL35, NXPH1, RPS4Y1, CSMD3, HILPDA, LAMC1, GAS2L3, GNG7, GRB10, EPN2, KIF13A, DTNA, ITGB3BP, ALDH2, PLEKHA5, ATF3, TNR, KLRC1, ECT2, TRIM14, TXNDC17, FIP1L1, CIB1, GFPT2, DOCK6, ZNF100, FGFR3, TMSB10, WARS1, CENPM, ITPKB, NEU4, MT2A, WDR6, BTBD17, AURKB, CBS, MLC1, PPP1R10, FBN2, VIPR2, ITPR2, TFDP1, CCNB2, TM4SF1, GATM, BUB1B, PLXNB2, SEMA5B, HSP90AA1, VRK1, MCM5, MCM3, DDX3Y, SPEG, SMOC1, RPS24, MCM7, TTLL3, SPRY1, QDPR, EMP1, WNT5A, AIF1L, DYNC2I2, GJA1, RORA, FOS, BCHE, FCHSD2, PENK, FBLN1, HELLS, EVI5, RPS13, MAD2L1, PFN2, JAM2, PLOD1, HAUS1, GPR155, ICMT, ARL6IP6, TUBA1C, CADPS, KIF21B, FIGNL1, IFT25, RNF157, CEP152, LRP1, GRIK1, GPSM2, VGF, TRIB2, PTMS, PLLP, DDR2, PIK3C2B, PEA15, CACNA1E, KCNJ16, LPL, RPS3A, SEMA4D, RPL10, CHAD, PCDHGC4, ARHGAP11A, RPS29, GPM6B, PDE4DIP, FSIP2, MSN, DUSP1, EDNRB, ZNF714, LNX1, CENPO, TMEM14A, IRF1, SRGAP3, RPA2, SIPA1L3, RSL24D1, LIFR, ERRFI1, AQP4, CBY1, B3GAT2, CPAP, MCM6, HACD3, SLC75A1, LHFPL3, RMDN1, WDHD1, CKAP2L, APCDD1, SSR3, CCNL2, KBTBD2, IDH3A, SYT1, RFWD3, RPL27A, SLC6A9, GLUL, SLC12A4, RASSF2, FLNA, RPA3, DRC8, PTPRA, SVIP, TMSB15B, DCP2, MYC, EIF3F, KIF24, SEC61A2, C21orf58, BIRC5, TMEM97, PBK, FIGN, PDE4B, HMGA1, DDX11, FERMT1, LYST, FOXM1, SEC11C, AHNAK, HIBCH, COMMD2, NASP, MSI2, RAD18
